Paper: PMC7884041 (part 1 of 3)
Source: Rummagene, which extracts columns of genes from supplementary tables. Genes are given as human symbols even where the study used another organism, and not in the table's order.

Column: ACEL-20-e13310-s002.xlsx-DE_genes_FDR_0_05_A_SC_vs_Y_SC-Gene
Caption: that were upregulated/downregulated in aged versus adult SCs and non‐SCs are shown in Table **S2**  Table S2  Click here for additional data file
Genes (2494): A2M, AADAT, AARSD1, ABCA10, ABCA12, ABCA7, ABCB4, ABCD1, ABCF1, ABHD12B, ABHD14B, ABHD18, ABHD3, ABI3BP, ABRAXAS1, ABTB3, ACACB, ACAP2, ACAP3, ACBD4, ACO1, ACOT1, ACOT4, ACOX2, ACP2, ACSL4, ACSL5, ACSM1, ACSM3, ACSS3, ACTL10, ACTR6, ACTRT3, ACVR2B, ADAM12, ADAM22, ADAMTS17, ADAMTS4, ADAMTSL4, ADAP1, ADD1, ADGRB2, ADGRG2, ADGRL2, ADGRL3, ADIPOR1, ADIRF, ADNP, ADO, ADPRH, ADRA2C, ADRB1, ADSL, AEBP1, AFAP1, AFF2, AFF3, AFF4, AFG1L, AGAP6, AGAP9, AGER, AGPAT1, AGPS, AHNAK2, AJAP1, AK8, AKAP6, AKAP8, AKNA, AKR1E2, AKR7A3, AKR7L, ALAD, ALDH18A1, ALDH1A3, ALDH1L1, ALG10B, ALG11, ALG14, ALG9, ALKAL2, ALKBH8, AMER1, AMIGO2, AMOT, AMPD2, ANGEL2, ANGPT1, ANGPTL7, ANK2, ANKEF1, ANKH, ANKHD1, ANKHD1-EIF4EBP3, ANKRD18A, ANKRD34A, ANKRD6, ANO10, ANO6, ANO9, ANOS1, ANP32B, ANXA2R, AOC2, AP1S3, AP3B2, APBB2, APEH, APH1B, APOC1, APOL2, APOM, APOO, AQP9, AR, ARFGAP2, ARFGEF3, ARG1, ARHGAP11A, ARHGAP11B, ARHGAP18, ARHGAP22, ARHGAP25, ARHGAP28, ARHGAP33, ARHGEF17, ARHGEF18, ARID1A, ARID1B, ARID2, ARID3A, ARID3B, ARID5B, ARK2C, ARL11, ARL17A, ARL3, ARL4C, ARMC9, ARMH1, ARMH4, ARPC1A, ARPC1B, ARSF, ARSJ, ASB13, ASB14, ASB2, ASB7, ASCC3, ASIC1, ASPHD1, ASPRV1, ASTN2, ATF5, ATG16L2, ATG4C, ATP10A, ATP10B, ATP11C, ATP1A1, ATP2A2, ATP5MC1, ATP6V1B1, ATP6V1D, ATP6V1G2, ATP8A2, ATP8B4, ATP9B, AUNIP, AURKA, AVEN, AVL9, AXIN2, B3GALT5, B3GNT8, B9D1, BABAM2, BACC1, BACE2, BAIAP2, BAIAP2L2, BAMBI, BANK1, BBS10, BBS2, BCKDHA, BCKDHB, BCO2, BCS1L, BDKRB2, BDNF, BDP1, BEGAIN, BEND3, BEND5, BEND6, BEND7, BEST2, BEST4, BEX1, BICD1, BICDL1, BICRA, BIN1, BIRC3, BIRC5, BIRC6, BIVM, BLM, BLMH, BMERB1, BMF, BMP8B, BNC2, BNIP2, BNIPL, BRD1, BRD10, BRD3, BRWD3, BTBD16, BTBD9, BTF3L4, BTN2A2, BTN3A1, BTRC, C10orf95, C11orf65, C12orf56, C12orf57, C12orf60, C14orf119, C15orf62, C16orf86, C16orf89, C16orf95, C17orf75, C18orf54, C19orf47, C1GALT1C1L, C1QL2, C1QTNF1, C1QTNF12, C1QTNF4, C1QTNF6, C1QTNF9B, C1R, C1orf159, C1orf21, C1orf226, C1orf50, C1orf53, C1orf54, C20orf96, C21orf58, C2CD2, C2CD4B, C2orf15, C2orf42, C2orf92, C3orf38, C3orf70, C5orf22, C5orf63, C6orf132, C6orf47, C8orf88, CA12, CA13, CA14, CA2, CA5B, CAB39, CACNA2D2, CACNA2D4, CADPS2, CALB2, CALD1, CALML4, CAMK1, CAMK2N1, CAMKK1, CAMKMT, CAMSAP3, CAND2, CAPNS1, CAPS2, CARD10, CARD16, CARMIL3, CASD1, CASKIN1, CASP8AP2, CASP9, CAST, CATSPERG, CAVIN2, CAVIN3, CBFA2T3, CBLL1, CCDC102A, CCDC106, CCDC121, CCDC125, CCDC138, CCDC142, CCDC149, CCDC15, CCDC167, CCDC17, CCDC18, CCDC184, CCDC192, CCDC22, CCDC28B, CCDC30, CCDC34, CCDC7, CCDC80, CCDC86, CCER2, CCL19, CCNB1, CCND3, CCNJL, CCNYL1, CCS, CD14, CD1C, CD200, CD248, CD300E, CD302, CD55, CD68, CD72, CD82, CD99L2, CDC25A, CDC25C, CDC37L1, CDC50B, CDC6, CDC7, CDCA4, CDCA8, CDCP1, CDH11, CDH13, CDH22, CDHR2, CDK11B, CDK14, CDK20, CDK5, CDK5R1, CDK5RAP2, CDK6, CDKL3, CDKL5, CDKN2A, CDNF, CDPF1, CEBPA, CECR2, CELF1, CEMIP, CEMIP2, CENPH, CENPX, CEP126, CEP170, CEP19, CEP57, CEP89, CERCAM, CFAP144, CFAP418, CFAP45, CFAP69, CFB, CGAS, CGNL1, CGRRF1, CHAF1B, CHCHD7, CHEK2, CHORDC1, CHPF, CHRAC1, CHRM1, CHRNA5, CHRNB1, CHST11, CHST14, CHST2, CHST7, CHUK, CIB2, CIC, CIMAP1C, CIMAP3, CINP, CISD1, CISD3, CIT, CKAP2L, CLDN1, CLDN19, CLDN20, CLEC12B, CLHC1, CLINT1, CLK3, CLMN, CLMP, CLPB, CLSTN3, CLTCL1, CLUL1, CLYBL, CMAS, CMKLR2, CMTM1, CMTM8, CNIH3, CNNM4, CNTNAP1, CNTNAP3B, CNTRL, CNTROB, COA6, COA7, COBLL1, COG4, COL11A1, COL12A1, COL13A1, COL1A1, COL1A2, COL4A5, COL8A1, COLEC11, COMMD2, COMP, COMT, COPG2, COQ4, CORO2B, CORO6, COX18, COX6A1, COXFA4, COXFA4L3, CPAP, CPLANE1, CPLANE2, CPNE7, CPOX, CPS1, CPSF2, CPSF6, CPT1A, CPT2, CPTP, CPVL, CRACDL, CRADD, CRB2, CREB3L2, CREB5, CREBZF, CRELD1, CRELD2, CRISPLD2, CRLF3, CROT, CRPPA, CRTAC1, CRY2, CSRNP2, CSRNP3, CTF1, CTIF, CTNNBIP1, CTNS, CTPS1, CTSB, CTSZ, CTXND1, CXCL10, CXCL16, CXCL9, CXCR2, CXCR4, CYB561D2, CYB5R4, CYBA, CYFIP2, CYGB, CYP17A1, CYP20A1, CYP27A1, CYP2C18, CYP2D6, CYP39A1, CYP4F8, CYP4X1, CYP7B1, CYSRT1, DAAM1, DAB2, DACH1, DACT3, DAZAP1, DBR1, DCAF11, DCAF8, DCLRE1B, DCST1, DCST2, DCUN1D2, DDB2, DDIAS, DDX25, DDX28, DDX43, DDX47, DDX60L, DEDD, DEGS1, DEMA1, DENND3, DENND4B, DENND5B, DENND6B, DEPDC1B, DEPDC4, DEPDC5, DGKA, DGKE, DHDH, DHRS4, DHRS7B, DHRS9, DHX30, DHX35, DHX38, DHX57, DIABLO, DIAPH3, DIO2, DIP2B, DIRAS3, DISP1, DKK1, DLG3, DLGAP2, DLGAP5, DMC1, DMRTA1, DNAAF10, DNAH1, DNAH14, DNAH3, DNAH9, DNAI4, DNAI7, DNAJB14, DNAJC18, DNAJC28, DNAL1, DNER, DNHD1, DNM1, DNMBP, DNPH1, DOC2B, DOCK10, DOCK5, DOK4, DOLK, DOLPP1, DOP1B, DPP4, DPP6, DPY19L2, DPYD, DQX1, DRC10, DRC11, DRC12, DRC3, DSCC1, DSEL, DSG1, DSG2, DTNB, DUOX2, DUSP10, DUSP16, DUSP23, DYNLRB2, DYRK1B, DZANK1, DZIP1, E2F2, EAF2, ECI1, ECRG4, EDA2R, EDC3, EDEM3, EDNRA, EEF1AKMT1, EEF1AKMT3, EFCAB13, EFCAB14, EFCAB6, EFEMP2, EFNB3, EGFL7, EGR1, EHD3, EHD4, EHHADH, EIF2S1, EIF3M, EIF4EBP2, EIF5A, EIF5A2, ELAC2, ELAVL2, ELF1, ELL3, ELMO1, ELMO2, ELN, EMC1, EMC9, EMG1, EMID1, EMILIN1, EML6, EN2, ENC1, ENG, ENGASE, ENO1, EPB41, EPB41L2, EPGN, EPHB2, EPHB6, EPM2A, EPS15, EPSTI1, ERCC4, ERF, ERO1B, ESR1, ESRRG, ETAA1, ETFDH, ETS1, ETV1, ETV4, ETV7, EVA1A, EVPL, EXD2, EXO1, EXOC3L4, EXOC6B, EXOG, EYA2, EYA3, F2RL1, FAAP24, FABP3, FABP6, FADS1, FAM110A, FAM111A, FAM131A, FAM151B, FAM167A, FAM168A, FAM169A, FAM184B, FAM20A, FAM222A, FAM78B, FANCF, FANCG, FANCL, FANK1, FARS2, FAXC, FBH1, FBLN1, FBLN5, FBXL16, FBXL17, FBXL3, FBXO2, FBXO30, FBXO31, FBXO41, FBXO43, FBXO46, FBXW7, FCMR, FEZ1, FGD1, FGD3, FGF1, FGF11, FGF14, FGF7, FGFR1OP2, FGFRL1, FIBIN, FIBP, FIGN, FITM2, FKBP10, FKBP7, FLRT3, FLVCR2, FMO4, FMOD, FN3K, FNDC10, FNDC3B, FOLH1, FOXE1, FOXF2, FOXN1, FOXO6, FOXP3, FOXRED2, FRAT1, FREM2, FRK, FRRS1, FSAF1, FSBP, FSD1L, FSIP1, FST, FSTL1, FUNDC2, FUT8, FXN, FXYD5, FZD4, GAB2, GABARAP, GABPA, GABRA4, GABRB3, GAL, GALNT1, GALNT10, GALNT2, GALNT5, GALR2, GANAB, GAPT, GAREM1, GAS2L1, GASK1B, GATA3, GATA6, GATD3, GBP4, GCAT, GCC2, GCLC, GCSAM, GDAP1, GDAP2, GDPD3, GFER, GFM1, GFPT2, GGA2, GGN, GHDC, GIMAP2, GIPR, GJA3, GJB2, GJB4, GJB6, GJC2, GJD3, GLB1L2, GLB1L3, GLI1, GLI2, GLIPR2, GLIS2, GLS2, GLT1D1, GLYCTK, GMIP, GMPS, GNAI1, GNAQ, GNB1L, GNB3, GNG10, GOLGA6L9, GOLGA7, GOLT1B, GON7, GOPC, GPAT2, GPATCH11, GPC1, GPC3, GPC6, GPR146, GPR161, GPR171, GPR18, GPR183, GPR3, GPR39, GPR65, GPRASP1, GPRASP2, GPRC5A, GPRIN1, GPX1, GPX4, GPX7, GPX8, GRAMD2A, GRAMD2B, GRB10, GREB1, GRHL1, GRIA1, GRID2IP, GRIK4, GRIP1, GRIPAP1, GRK4, GSAP, GSDMC, GSDME, GSPT1, GSTK1, GSTO1, GTF2E1, GTF2E2, GTPBP10, GUCY2C, GYPC, H1-1, H1-2, H1-5, H2AC11, H2AC13, H2AC15, H2AC16, H2AC17, H2AC6, H2BC11, H2BC9, H3-3B, H3C12, H3C4, H3C8, H4C16, H4C2, H4C6, HACD1, HAO2, HAPLN3, HARBI1, HAS1, HASPIN, HAUS8, HCN3, HDAC2, HDX, HECW2, HELZ, HENMT1, HEPH, HEPHL1, HERC6, HES6, HESX1, HEY2, HFE, HIC1, HIP1R, HIVEP1, HLA-DOA, HLA-DQB2, HLA-G, HMCN1, HMG20B, HMGA1, HMGN2, HMGN3, HMGXB3, HMGXB4, HMOX1, HNRNPA1L2, HOGA1, HOMER1, HOOK3, HOXA2, HOXA3, HOXA4, HOXB3, HOXB7, HOXC8, HOXC9, HOXD1, HPDL, HPS3, HPS4, HRH2, HSCB, HSD11B1, HSD11B1L, HSPA1L, HSPB9, HSPG2, HTATSF1, HUS1, HUS1B, HYKK, IBA57, IBTK, IDI1, IFI27, IFI44, IFI44L, IFIT3, IFT140, IFT54, IFT56, IFT81, IGFBP4, IGFBP6, IGFLR1, IGSF10, IGSF21, IGSF22, IKZF2, IL11, IL12RB2, IL15, IL15RA, IL17RD, IL17RE, IL18R1, IL1B, IL23A, IL27RA, IL2RG, IL3RA, ILK, IMPA1, INAVA, INCA1, INCENP, INHBA, INSYN1, INSYN2A, INTS3, INTU, IPPK, IQCE, IQCH, IQCJ-SCHIP1, IRAG2, IRAK3, IRX1, ISG15, ISL1, ISM1, ISOC1, ISOC2, IST1, ITGA7, ITGAM, ITGB6, ITGB8, ITM2B, ITPRIPL2, JAG2, JAM2, JAM3, JARID2, JAZF1, JCAD, JDP2, JMJD7-PLA2G4B, JMJD8, JMY, JPT1, JPT2, KALRN, KANK2, KANK3, KANK4, KANTR, KAT2B, KAT6B, KBTBD12, KBTBD6, KCNAB3, KCNC4, KCND3, KCNH3, KCNIP2, KCNJ14, KCNJ5, KCNK15, KCNK5, KCNMA1, KCNMB3, KCNN2, KCNS3, KCTD14, KCTD21, KCTD5, KCTD6, KCTD7, KDM4D, KDM7A, KHDC1, KHDRBS3, KIAA0513, KIAA0825, KIAA1586, KIAA1614, KIAA1671, KICS2, KIF12, KIF14, KIF16B, KIF18A, KIF18B, KIF20B, KIF21A, KIF23, KIF26B, KIF27, KIF4A, KIF5B, KIF7, KIFBP, KIRREL1, KLB, KLC3, KLF16, KLF3, KLF5, KLHDC10, KLHDC7B, KLHL11, KLHL13, KLHL18, KLHL21, KLHL22, KLHL26, KLHL3, KLHL31, KLHL5, KLK11, KLK13, KLK6, KLK8, KLRF1, KMO, KNDC1, KNSTRN, KNTC1, KPNA6, KRABD1, KRABD2, KRT13, KRT28, KRT32, KRT6A, KRT6C, KRT72, KRT75, KRT9, KY, KYAT1, KYNU, L2HGDH, L3HYPDH, LAMC1, LARP1, LARS2, LAS1L, LASP1, LBH, LBR, LCA5, LCA5L, LCAT, LCE1B, LCOR, LDAH, LDHC, LDHD, LEAP2, LEF1, LEKR1, LEPR, LGALS3, LGALS7, LGALS9, LHX2, LIF, LIG3, LIN52, LIN9, LIPT1, LIPT2, LMBRD2, LMCD1, LMO3, LMX1B, LONP1, LOX, LOXL2, LPAR1, LRCH1, LRFN1, LRFN3, LRFN4, LRG1, LRMDA, LRP12, LRRC14, LRRC20, LRRC24, LRRC3, LRRC36, LRRC37A3, LRRC38, LRRC39, LRRC42, LRRC56, LRRC75A, LRRC75B, LRRC8D, LRRIQ3, LRRK1, LRRK2, LRRN1, LRRN4CL, LSAMP, LSM11, LSM8, LSMEM1, LSP1, LTF, LUM, LY6G5C, LY75, LY96, LYRM4, LYSMD1, LZIC, LZTFL1, LZTR1, LZTS1, MAB21L3, MACIR, MACROD2, MAD2L1, MADD, MAFB, MAGED2, MAGEH1, MAGI1, MAGI3, MAIP1, MAL2, MALL, MAMDC2, MAN2B1, MANEAL, MAOB, MAP1A, MAP1LC3B, MAP1S, MAP2K5, MAP2K6, MAP3K1, MAP3K14, MAP3K15, MAP3K21, MAP3K7CL, MAP7D3, MAP9, MAPK1, MAPK14, MAPK4, MAPK8IP1, MAPKAP1, MAST1, MAST2, MAT1A, MATCAP2, MATN1, MATN4, MB21D2, MBD2, MBLAC1, MBNL2, MBTD1, MC1R, MC5R, MCHR1, MCM2, MCM3AP, MCM6, MCPH1, MCRIP1, MCRIP2, MCTP2, MCUB, MDH2, MEAK7, MED1, MED20, MEIOC, MEIS2, MELTF, MESP1, MEST, MET, METTL14, METTL17, METTL22, METTL25, METTL2B, MEX3A, MFAP3, MFAP5, MGARP, MGME1, MGP, MICAL3, MICOS10, MICU3, MID1, MIDEAS, MIMS1, MINDY1, MINDY3, MINDY4, MIPOL1, MISO1, MIX23, MKNK1, MKRN1, MKRN2OS, MLLT1, MLX, MLXIP, MLXIPL, MMP11, MMP7, MN1, MOB4, MOCOS, MORN4, MPDZ, MPPED1, MPV17L, MPZL2, MRAP2, MRAS, MRM1, MROH1, MROH6, MRPL1, MRPL12, MRPL20, MRPL45, MRPL53, MRPS16, MRPS17, MRPS27, MRPS28, MSANTD2, MSC, MSH6, MSRB2, MSRB3, MSS51, MST1R, MSTO1, MSX1, MT1F, MTCL1, MTFP1, MTFR2, MTHFS, MTHFSD, MTMR11, MTMR12, MTMR7, MTPAP, MTRR, MTX3, MUC16, MUS81, MX1, MXD4, MYBPC1, MYCN, MYL11, MYLK4, MYO18A, MYO18B, MYO19, MYOM2, N4BP1, N4BP2, NAA40, NAALADL1, NACC1, NAGLU, NAP1L5, NAT14, NBPF12, NBPF15, NBPF3, NBPF9, NCAM2, NCAPH, NCDN, NCKAP5L, NCOA2, NCOR1, NDST2, NDUFA12, NDUFA9, NDUFAF8, NDUFS3, NEBL, NECAB1, NECAP1, NEK11, NEK2, NEK3, NEK6, NENF, NEO1, NES, NETO2, NEU3, NEURL1, NEURL2, NEUROD2, NFKBIL1, NFYA, NGFR, NINJ2, NINL, NIPA1, NIPAL1, NIPSNAP3B, NKAPL, NKD2, NKIRAS1, NKX1-2, NLGN4X, NLGN4Y, NLK, NMB, NMT1, NNAT, NNMT, NOL4L, NOP14, NOPCHAP1, NOS1, NOS1AP, NOTCH4, NPAS1, NPC1, NPC2, NPEPPS, NPHP1, NPIPB15, NPIPB2, NPIPB4, NPLOC4, NPM3, NPR3, NPW, NR1H3, NR2C2, NR2F2, NR3C2, NR4A3, NR6A1, NRCAM, NRIP3, NRM, NRN1, NRP1, NRP2, NSD3, NSUN7, NT5M, NTN1, NTN4, NUDT10, NUDT16, NUDT18, NUDT21, NUP188, NXF1, NXPE3, NXPH4, OAS2, OASL, ODAD3, OGFRL1, OPHN1, ORAI2, ORC1, ORC3, ORMDL2, OS9, OSBPL1A, OSBPL7, OSBPL9, OSGIN2, OSTC, OTUD3, OXCT1, OXER1, OXSR1, P3H3, PABPC1L, PAF1, PAFAH1B3, PAM, PANX2, PAPPA, PARM1, PARP3, PATJ, PATZ1, PAX3, PBDC1, PBX2, PBX3, PCBD2, PCBP4, PCDH19, PCDH9, PCDHB10, PCDHB11, PCDHB14, PCDHGA10, PCDHGA6, PCDHGB6, PCED1B, PCF11, PCOLCE2, PCSK1N, PCSK5, PCSK9, PCYOX1L, PDE1B, PDE3B, PDE6G, PDE8B, PDGFD, PDK1, PDP2, PDXP, PDZRN3, PECR, PELI2, PERP, PEX1, PEX2, PGAM2, PGAM5, PGBD1, PGD, PGF, PGGHG, PGP, PHACTR3, PHETA2, PHF7, PHKA2, PHLDA3, PHLPP2, PHPT1, PHTF2, PHYHIPL, PI3, PI4KB, PIBF1, PID1, PIEZO1, PIGQ, PIGZ, PIK3CA, PIK3R3, PILRA, PIM3, PINLYP, PIP5K1C, PITPNB, PITPNM1, PITPNM2, PITRM1, PITX1, PITX2, PKD2, PKHD1, PKIA, PKP1, PKP2, PLA2G12A, PLA2G15, PLA2G4C, PLA2G4E, PLA2G4F, PLA2G6, PLA2R1, PLAAT3, PLAAT4, PLAGL1, PLAT, PLCB1, PLCE1, PLCL1, PLD1, PLD6, PLEKHA1, PLEKHA2, PLEKHA4, PLEKHA8, PLEKHG2, PLEKHG4B, PLEKHH2, PLEKHM1, PLEKHO2, PLOD2, PLPP3, PLPP4, PLSCR3, PLSCR4, PMM2, PMS2, PNLDC1, PNMA3, PNMA8A, PNMA8B, PNPLA1, POGK, POGLUT2, POLD3, POLI, POLL, POLQ, POLR1A, POLR1E, POLR2B, POLR2D, POLR3B, POMGNT2, POMT1, PON3, POU2F1, POU2F3, POU3F1, PPA1, PPARG, PPARGC1A, PPARGC1B, PPEF1, PPFIA4, PPIB, PPL, PPM1B, PPM1E, PPM1F, PPM1H, PPM1N, PPP1CB, PPP1R14C, PPP1R1A, PPP1R1B, PPP1R3C, PPP1R3D, PPP2R2B, PRAME, PRDM1, PRDM15, PRDM5, PREX1, PRICKLE1, PRICKLE3, PRIM2, PRKAB2, PRKAG2, PRKAR2A, PRKCE, PRKN, PRLR, PRMT2IP, PROB1, PROC, PROSER2, PRR11, PRR15L, PRSS16, PRSS21, PRSS36, PRTFDC1, PRUNE2, PSENEN, PSMA6, PSMA7, PSMB10, PSMB4, PSMF1, PSRC1, PTCH1, PTCH2, PTDSS2, PTGER4, PTGFRN, PTGR2, PTHLH, PTP4A2, PTP4A3, PTPRG, PTPRJ, PTPRN2, PTPRT, PTPRU, PTPRZ1, PUS1, PWP2, PXDN, PYCR1, PYCR3, QRSL1, QTMAN, R3HDM1, RAB13, RAB1B, RAB20, RAB36, RAB3D, RAB3IP, RAB40C, RAB41, RAB5B, RAB6B, RAC2, RAD18, RAD50, RAD51D, RALGAPA2, RAMP2, RANBP1, RANBP10, RANBP2, RAP1GAP2, RAPGEF4, RAPGEF6, RAPGEFL1, RARB, RARG, RASA2, RASAL1, RASGEF1A, RASIP1, RASL11A, RASL11B, RASSF3, RAVER1, RAVER2, RBCK1, RBKS, RBL1, RBM10, RBM15, RBM3, RBM41, RBM48, RBM5, RBMS2, RBMS3, RBPMS, RBSN, RCAN2, RCBTB1, RCC1L, RCL1, RCN3, RDH5, RECQL4, REEP1, RELB, REM2, RENBP, RETREG3, RFFL, RFLNB, RGL4, RGP1, RGS14, RGS5, RHBDD1, RHBDD3, RHCG, RHOBTB1, RHOJ, RHPN2, RIBC1, RIBC2, RIF1, RILPL2, RIMOC1, RIMS3, RIN1, RIOK3, RIPOR1, RIPPLY3, RNASEL, RND2, RNF11, RNF126, RNF128, RNF139, RNF144B, RNF150, RNF215, RNF39, RNFT1, RNLS, ROBO3, RORA, RPL22, RPL36A, RPL39L, RPL7, RPP21, RPRD1A, RPS10, RPS6KA6, RPS6KL1, RPTOR, RRAD, RRAGD, RRAS2, RRP12, RSAD1, RSPH1, RSPH10B, RSPH10B2, RSPH14, RTKN2, RTL6, RTN4IP1, RTP4, RTTN, RUFY3, RUNDC3A, RUNX1, RUSC2, RUVBL2, RWDD1, RWDD2B, RXRB, RXRG, RYK, RYR3, S100A2, S100A3, S100A6, S100A7, S100A8, S100A9, SAA2, SACK1G, SACS, SALL2, SAMD9, SAMHD1, SANBR, SAPCD2, SAXO6, SBSPON, SCAMP1, SCAND1, SCAPER, SCGB1D2, SCGB2A2, SCLT1, SCN3B, SCN7A, SCO2, SDC1, SDHC, SDK1, SDK2, SDR42E1, SDR42E2, SEC11A, SEC14L2, SEC24B, SELENOT, SEMA3B, SEMA3F, SEMA4D, SEMA5A, SEMA6A, SEMA6D, SENP2, SEPSECS, SERHL2, SERPINA11, SERPINB11, SERPINB13, SERPINB5, SERPINE1, SERPINE2, SERPINE3, SERPINF2, SERTAD2, SETD1A, SEZ6L2, SFMBT2, SFRP1, SFT2D3, SFXN2, SFXN5, SGCD, SGO1, SH2D7, SH3D19, SH3GL3, SH3PXD2A, SH3PXD2B, SHC3, SHCBP1, SHISA2, SHISA4, SHLD1, SHROOM4, SIAE, SIAH1, SIPA1L2, SIRT6, SIVA1, SIX5, SKIC8, SLAMF8, SLC10A7, SLC15A3, SLC15A4, SLC16A1, SLC16A3, SLC16A6, SLC1A3, SLC25A21, SLC25A23, SLC25A30, SLC25A33, SLC25A53, SLC26A11, SLC26A2, SLC27A6, SLC2A11, SLC2A9, SLC30A7, SLC30A9, SLC35C1, SLC35F3, SLC35F5, SLC37A2, SLC38A12, SLC38A9, SLC39A11, SLC44A1, SLC44A2, SLC46A3, SLC49A3, SLC4A3, SLC52A3, SLC5A9, SLC60A1, SLC67A2, SLC6A4, SLC6A6, SLC6A8, SLC6A9, SLC7A1, SLC7A4, SLC9A5, SLC9A8, SLC9B2, SLCO2B1, SLFN12, SLFN13, SLITRK4, SLURP2, SLX4, SMARCA1, SMG6, SMIM15, SNAI1, SNAI2, SNAPC3, SNAPIN, SNCAIP, SNX10, SNX12, SNX14, SNX22, SNX6, SOBP, SOCS4, SOX13, SOX15, SOX9, SPA17, SPACA9, SPACDR, SPAG17, SPAG8, SPARCL1, SPART, SPATA17, SPATA24, SPATA9, SPCS3, SPECC1, SPECC1L, SPEF2, SPESP1, SPIN3, SPIN4, SPINDOC, SPIRE1, SPIRE2, SPMIP4, SPMIP6, SPNS1, SPPL3, SPRN, SPRY4, SPRYD3, SPTBN2, SRA1, SRGAP2C, SRGN, SRM, SRP19, SRP72, SSC4D, SSPN, ST8SIA1, ST8SIA4, STAMBPL1, STARD3, STARD4, STAT4, STAT5A, STEAP1, STEAP2, STEAP3, STIM1, STK32C, STK4, STMN1, STN1, STOX1, STRAP, STS, STX10, STX2, STX3, STX5, STX7, STXBP3, STXBP5, STXBP6, STYK1, SUCLG2, SUCO, SUGCT, SUPT3H, SUSD1, SUV39H1, SUZ12, SV2B, SVOPL, SYBU, SYCE2, SYCP2, SYK, SYN2, SYNGR3, SYNM, SYT1, SYT11, SYT12, SYT7, SYTL3, TADA2A, TADA3, TAF1A, TAF1B, TAF5, TAFA5, TAGLN, TANGO6, TAPBPL, TBC1D9, TBCCD1, TBKBP1, TBL3, TBX19, TCEAL2, TCEANC2, TCERG1L, TCF7L1, TCHH, TCN1, TCN2, TDRKH, TDRP, TEAD2, TEC, TEDC2, TERF2IP, TESMIN, TF, TFAP2E, TFAP4, TFCP2, TFCP2L1, TFF3, TG, TGFA, TGFB2, TGFB3, TGFBI, TGM2, THAP6, THBD, THBS1, THG1L, THOC5, THOP1, THSD4, THSD7A, THUMPD3, TIA1, TIAM2, TICRR, TIGD2, TIMM44, TINAGL1, TK1, TLCD5, TLE4, TLL1, TLN1, TLN2, TLR1, TLR2, TM4SF1, TMC7, TMED10, TMED4, TMED5, TMEM108, TMEM121, TMEM127, TMEM135, TMEM139, TMEM144, TMEM150C, TMEM154, TMEM165, TMEM182, TMEM200B, TMEM217, TMEM220, TMEM231, TMEM234, TMEM243, TMEM245, TMEM250, TMEM258, TMEM259, TMEM266, TMEM267, TMEM272, TMEM52, TMEM61, TMEM63A, TMEM74, TMEM79, TMEM86A, TMEM8B, TMEM9, TMEM92, TMEM98, TMIE, TMLHE, TMOD1, TMPRSS11E, TMTC1, TMTC2, TNC, TNFRSF10A, TNFRSF10B, TNFRSF10D, TNFRSF21, TNFSF13, TNFSF13B, TNFSF14, TNFSF15, TNIP3, TNK1, TNNT1, TNNT2, TOB2, TOM1L2, TOMM34, TONSL, TOP3A, TOR4A, TP53I3, TPCN1, TPD52, TPK1, TPM2, TPP1, TPRN, TRAF1, TRAF3, TRAF3IP3, TRAF5, TRAF6, TRAK2, TRANK1, TRDMT1, TREM2, TREX2, TRIB2, TRIM32, TRIM45, TRIM52, TRIM6, TRIM65, TRIM69, TRIM7, TRIO, TRIQK, TRMT10A, TRMT10C, TRMT2A, TRMT5, TRMT9B, TRO, TRPC1, TRPC4AP, TRPM2, TRPV1, TRPV4, TRRAP, TRUB1, TSC1, TSHZ2, TSLIG3B, TSLP, TSPAN1, TSPAN12, TSPAN18, TSPAN7, TSPOAP1, TSPYL1, TSPYL5, TSSK2, TSTD2, TSTD3P, TTBK2, TTC21A, TTC28, TTC8, TTC9, TTL, TTN, TTYH2, TTYH3, TUBG2, TUFT1, TULP4, TUSC3, TUT1, TUT7, TXLNB, TXLNG, TXNDC16, TXNRD3, TYMP, UBE2D4, UBE2E3, UBE2QL1, UBE3D, UBE4A, UBE4B, UBR3, UBTF, UCN, UCP2, UGT1A10, UGT2A1, ULK3, UNC13D, UNC93A, UPK3B, UPP1, UQCC1, UQCRC1, UROD, USH1G, USP2, USP50, UTP14C, UTP20, UTRN, VAV2, VCAN, VGLL3, VIT, VLDLR, VNN1, VPS11, VPS36, VPS4B, VPS9D1, VSNL1, VSTM4, VTCN1, VWA3A, VWA7, VWA8, VWC2, VWDE, WASF3, WASHC3, WBP2, WBP4, WDR18, WDR20, WDR24, WDR25, WDR31, WDR45B, WDR54, WDR7, WDR70, WDR76, WEE1, WFDC2, WFDC3, WIF1, WIPF1, WLS, WNK3, WNK4, WNT2, WNT4, WNT5B, WNT6, WRN, WSB1, XAF1, XDH, XK, XRCC2, XYLB, YBEY, YBX2, YBX3, YES1, YIF1B, YIPF4, YRDC, ZBED8, ZBED8L, ZBTB17, ZBTB22, ZBTB26, ZBTB3, ZBTB37, ZBTB40, ZBTB47, ZBTB7B, ZC2HC1C, ZC3H14, ZC3H4, ZC3H8, ZC3HAV1L, ZCCHC10, ZCCHC24, ZCWPW1, ZDHHC14, ZDHHC15, ZDHHC2, ZDHHC3, ZDHHC9, ZFP1, ZFP36L1, ZFP36L2, ZFP37, ZFP62, ZFP82, ZFPM2, ZFTA, ZFYVE19, ZFYVE28, ZGLP1, ZHX1, ZKSCAN4, ZKSCAN7, ZKSCAN8, ZMIZ1, ZMYND10, ZMYND15, ZNF100, ZNF101, ZNF112, ZNF124, ZNF141, ZNF142, ZNF17, ZNF182, ZNF202, ZNF212, ZNF213, ZNF215, ZNF225, ZNF234, ZNF248, ZNF253, ZNF256, ZNF268, ZNF280B, ZNF280C, ZNF280D, ZNF281, ZNF287, ZNF30, ZNF311, ZNF319, ZNF324, ZNF335, ZNF33B, ZNF343, ZNF347, ZNF35, ZNF365, ZNF367, ZNF37A, ZNF382, ZNF384, ZNF41, ZNF414, ZNF416, ZNF425, ZNF432, ZNF439, ZNF441, ZNF45, ZNF460, ZNF462, ZNF470, ZNF480, ZNF483, ZNF485, ZNF487, ZNF491, ZNF496, ZNF501, ZNF502, ZNF510, ZNF512, ZNF517, ZNF521, ZNF526, ZNF527, ZNF540, ZNF543, ZNF546, ZNF547, ZNF548, ZNF551, ZNF566, ZNF568, ZNF579, ZNF581, ZNF582, ZNF587B, ZNF593, ZNF594, ZNF595, ZNF597, ZNF610, ZNF611, ZNF614, ZNF619, ZNF623, ZNF628, ZNF641, ZNF646, ZNF649, ZNF654, ZNF658, ZNF664, ZNF667, ZNF681, ZNF689, ZNF691, ZNF697, ZNF7, ZNF70, ZNF704, ZNF707, ZNF711, ZNF714, ZNF717, ZNF726, ZNF737, ZNF738, ZNF763, ZNF764, ZNF772, ZNF775, ZNF778, ZNF784, ZNF785, ZNF79, ZNF790, ZNF808, ZNF813, ZNF827, ZNF829, ZNF83, ZNF836, ZNF845, ZNF853, ZNF90, ZNF93, ZSCAN12, ZSCAN2, ZSCAN20, ZSCAN21, ZSCAN30, ZSCAN32, ZSCAN9, ZSWIM1, ZSWIM3, ZSWIM6, ZSWIM8
